Paper: PMC10248090
Source: Rummagene, which extracts columns of genes from supplementary tables. Genes are given as human symbols even where the study used another organism, and not in the table's order.

Column: BLOODA_ADV-2022-008958-mmc1.pdf-2-Genes
Caption: Supplemental Methods, References, Tables, and Figures
Genes (36): ASXL1, BCOR, BCORL1, CALR, CBL, CEBPA, CUX1, DNMT3A, ETV6, EZH2, GATA2, GNAS, IDH1, IDH2, IKZF1, JAK2, KDM6A, KIT, KMT2A, KRAS, MPL, NOTCH1, NRAS, PHF6, PTPN11, RUNX1, SETBP1, SF3B1, SRSF2, STAG1, STAG2, TET2, TP53, U2AF1, WT1, ZRSR2

Column: BLOODA_ADV-2022-008958-mmc1.pdf-3-Variable
Caption: Supplemental Methods, References, Tables, and Figures
Genes (32): ASXL1, BCOR, BCORL1, CALR, CBL, CEBPA, CUX1, DNMT3A, ETV6, EZH2, GATA2, GNAS, IDH1, IDH2, IKZF1, JAK2, KDM6A, KIT, KMT2A, KRAS, MPL, NOTCH1, NRAS, PHF6, PTPN11, RUNX1, SETBP1, SF3B1, SRSF2, STAG1, STAG2, TET2

Column: BLOODA_ADV-2022-008958-mmc1.pdf-6-Genes
Caption: Supplemental Methods, References, Tables, and Figures
Genes (19): CCR4, CCR9, CD226, CD247, CD28, CD40LG, CD5, DPP4, GPRIN3, HBG2, ISM1, ITK, KIR3DL2, P2RY10, SH2D2A, SPOCK2, SYNM, TGFBR3, WNT7A

Column: main.pdf-0-Unnamed_3
Genes (21): ASXL1, BCOR, CALR, CBL, CUX1, ETV6, EZH2, GATA2, IDH2, JAK2, KIT, KRAS, NRAS, PHF6, PTPN11, RUNX1, SRSF2, STAG1, STAG2, TET2, U2AF1

Column: main.pdf-0-Unnamed_5
Genes (22): BCOR, CALR, CBL, CUX1, ETV6, EZH2, GATA2, IDH2, JAK2, KIT, KRAS, NRAS, PHF6, PTPN11, RUNX1, SETBP1, SRSF2, STAG1, STAG2, TET2, U2AF1, ZRSR2

Column: main.pdf-0-Unnamed_9
Genes (18): ABL1, BCOR, CEBPA, CUX1, ETV6, GATA2, GNAS, IDH2, JAK2, KDM6A, KIT, KMT2A, MPL, NRAS, PTPN11, SETBP1, SF3B1, STAG1

Column: main.pdf-1-KDM6A
Genes (5): ABL1, CEBPA, GNAS, KMT2A, WT1

Column: main.pdf-1-KDM6A_1
Genes (6): ABL1, CEBPA, GNAS, IKZF1, KMT2A, WT1
